Paper: PMC7565644
Gene lists read by software from the paper's tables and supplementary files (Rummagene). Names were converted to human gene symbols, whatever the organism studied; row order is not kept.

Column: cells-09-01927.nxml--Gene_Names
Caption: (FRZB), the multipurpose antagonist Cerberus, and the FGF-family members FGF8 and FGF17 (Figure 4e, **Table 1**)  Secreted signaling factors in hESCs and definitive endoderm (DE) cellsFGF17SFRP1FGF8CER1SFRP3 (FRZB)DKK1FLRT3STC1NPPBMDKINHBABMP2CPELEFTY2LEFTY1GRNBMP7NRP2ROR2ITGB5HSPB1PTK7NXNGPC4NCBP1SNW1FKBP8GTF2F2ADAM10TIAL1DDB1CTGFWDR12PARP1
Genes (33): GTF2F2, FGF8, NXN, FKBP8, CCN2, SFRP1, INHBA, CPE, LEFTY1, BMP2, FLRT3, NRP2, LEFTY2, DDB1, ADAM10, GPC4, FGF17, TIAL1, STC1, DKK1, SNW1, ITGB5, ROR2, PARP1, CER1, GRN, PTK7, HSPB1, BMP7, MDK, NPPB, WDR12, NCBP1
